Paper: PMC5342195
Source: Rummagene, which extracts columns of genes from supplementary tables. Genes are given as human symbols even where the study used another organism, and not in the table's order.

Column: pone.0172603.s008.docx-0-Gene_human
Caption: originating from a large-scale mapping in HEK cells, using a mass spectrometry-based approach [31]; **S3 Table**  List of CTNNBIP1/ICAT interactors in HEK cells identified by affinity capture coupled to mass spectrometry (MS).Data were compiled from [31]. Human epithelial kidney (HEK) cells were used for affinity capture experiments. *Interactors identified in both studies (cf S2 Table). **Computed confidence score based on partial least squares model with values between 0 and 1. Values higher than 0.3 are considered as high confidence interactions.(DOCX)  Click here for additional data file
Genes (8): PNMA2, CASP4, CPVL, GOT2, GLB1, CTSA, PPP2R1A, RPA3

Column: pone.0172603.s007.docx-0-Gene_human
Caption: sequencing of prey clones, most of the positive clones (80%) corresponded to CTNNB1/β-catenin cDNAs (**S2 Table**)  Results of the yeast two-hybrid screening using CTNNBIP1/ICAT as bait and cDNA from human melanocytes as prey library.* PBS (Prey-Bait-Score) was automatically computed. A and B represent respectively very high and high confidence in the interaction. D represents moderate confidence. N/A = non applicable.(DOCX)  Click here for additional data file
Genes (10): IFIT3, USP9X, TIMM8A, PPP2R5D, IFIT5, AFF4, STK24, CTNNB1, AP1G1, JUP
